Paper: PMC7962487 (part 2 of 3)
Gene lists read by software from the paper's tables and supplementary files (Rummagene). Names were converted to human gene symbols, whatever the organism studied; row order is not kept.

Column: supp_078436.120_Supplemental_Table_S3.xlsx-Fig_2F-Unnamed_4
Caption: Supplemental Material
Genes (406): ETS1 IFRD1 CD58 CRIM1 UNC50 CLCN2 DNAJB4 NPC1 MTF2 KPNA4 DUSP5 GSK3B LAMB3 RHPN2 FOXN2 TEX10 LMX1B USP53 OSBP RALGAPB EXOC8 KLF2 EPB41L5 SNAI1 PDGFB MAP3K2 TLK1 UTP20 SACM1L WAC JMJD1C CCN2 UBTD2 MARK4 ITPKC PDGFA CCNE1 TAOK1 SNIP1 PLAGL2 MTNAP1 PEX14 TRIM8 SLC2A1 VSIR LDB1 ANKRD52 PTPRK ASAP1 SLC43A2 SLC7A6 PRAG1 UPP1 GOSR2 TOR1A TNFRSF12A EMC2 PTPRJ FNIP1 NOP16 BAP1 ARHGEF10L PPM1B TNFRSF10A KDM6B BHLHE40 MED4 NCOA6 CD55 PPP2R1B MED17 FXR2 TNFRSF10B DUSP4 CREB3L2 HBEGF TNFSF9 NR4A1 ANLN EIF4A3 GRB10 FRMD8 CNN3 SNX4 CCNE2 DUSP8 ELK1 TASOR2 SH2B3 SELENOS PPP3R1 PPT2 PCGF2 ITGA2 IFFO2 PANX1 MTMR6 RGS14 KIAA1217 VTI1A PRKCD POLR2A GTF2B ATP6V0E1 RHOF KCNK1 TBPL1 MARK2 STXBP5 DUSP16 BAZ1A DLGAP4 TUBB6 MRPL39 UBR1 ARID3A HIPK3 YRDC SGTB NFE2L3 MON1A TJP1 PBDC1 EPHA2 LIN54 NIPA1 HMBOX1 FOSL1 DUSP2 GFOD1 RCL1 HSPA13 SBNO1 DIP2B HMGCS1 ELOA ZNF655 LRCH1 DOCK9 FKBP14 CMIP FERMT2 GPAT3 ERLEC1 SCAMP2 PGM3 MAPKAPK2 ADGRG6 MORC3 CASKIN2 TMEM185B ZNF706 MIER1 PPP1R13L NBN ANKRD33B CYTH1 TSPAN14 BTG2 NOTCH2NLC CCN1 LRP6 MINDY3 F3 GFPT2 CHST11 SNX9 CNEP1R1 CDKN1A RNF38 CD47 PSEN2 MYADM ZC3H15 TANC1 H3-5 TTK FGFR2 CCDC12 YPEL5 CKS2 A4GALT TNFAIP1 WDR20 GDPD1 SBDS BAK1 RAP1B FGD4 LMBR1L AFF4 GNAI1 KDM5B NEDD4L AGPAT5 RNF220 SDE2 DTX2 ABL2 HMGCR SYNJ2 CDC42SE1 RBM19 NDEL1 SEC24B CDK12 FAM169A CLASP2 POLR2B BTG1 COMT NGFR SLC9A1 TAF13 ERCC1 CARMIL1 MAP3K7 INSIG2 ARHGEF7 PANK3 BATF3 TRIML2 MYL9 PIAS1 SPAG9 SRPRB HK2 SERTAD1 LDLR PPP2R5B NUDT4 NECAP2 KDM2A SLC36A1 RAB5IF TIPARP DNAJC24 SBNO2 ATOSB TUBB2A GPCPD1 IREB2 PPARG SMAD7 MED13 TMED7-TICAM2 SDF2 C6orf136 SLC30A7 TBX18 NOTCH2NLA MFAP2 PPTC7 CDC34 TMEM248 SPRY2 MYEOV ENTPD7 METRNL RASAL2 NUP98 DNAJB9 SLC26A11 TRIO SLC37A3 RELB SEC24D SIN3A OSBPL9 MICB EIF4ENIF1 RNFT1 EHD1 UAP1 PLK3 EPS8L1 MBIP ANKRD50 RIC1 MINK1 ZFAND3 NFKBIE WTIP SPINDOC PSD3 HYCC1 LIMA1 GCLM PDCD10 ATP6V1H SECISBP2L TMEM92 SESN2 PIP4P1 TBC1D12 OXR1 RBM27 ITCH CDYL CLN8 CTSC USP47 MAP2K3 LIG4 MAP2K1 VCL SKIL TOB2 FEM1C ARL5B VCF1 SCYL1 CDK8 ZYX VPS37A PPP4R2 CYTH2 PNRC1 EMC7 ARHGAP12 CDC123 NR1H2 PGM2L1 LIPH RNF216 PIAS4 NFKB2 C2CD2L PRSS8 CCNG2 ZBTB4 SP100 SLC67A2 NEU1 ITGA5 TSC22D2 DLAT STK38 RESF1 WNT7B PPP2CB DNAJA2 CHUK UBASH3B TOMM70 WDR26 NABP1 HERC4 ETV5 PLAUR CD2AP ZFAND5 KLF5 MKNK2 TAF4 GJB3 SH3BP2 RIOK1 FBXW11 RBM38 B3GNT2 EPN2 LRCH3 KPNA2 NOTCH2NLB TRABD2A TXNL1 TYW3 C1orf52 ALDH1A3 COQ10B SERPINE1 EPC2 TAF4B ABHD17B ARL8A UBE2B MED1 LETM2 TNS4 SASH1 DENND3 H3-3B FHIP2A MISP GTF3C4 RHEB HMOX1 BCL10 MAP1LC3B2 SELENOI KRAS PSMG2 TACC1 C18orf21 SPSB1 UBE2A CDK7 CEP43 ISCA2 CSNK1G3 DKK1 RAB22A OSBPL2 FBXO30 ATP6V1B2

Column: supp_078436.120_Supplemental_Table_S3.xlsx-Fig_2F-Unnamed_5
Caption: Supplemental Material
Genes (1648): RELT SQLE SIK3 MOSMO MAP3K2 TMEM92 CWC22 WBP4 RNF128 URB2 TNFRSF12A CRIM1 CEP350 DDIT4 PPM1B WAC B4GALT4 RASL10A ASAP1 DNAJA1 STC2 CSNK1A1 TNFRSF1A AAR2 CNN3 POLR1F TRIO MAST3 MIEF2 ATL2 ARHGAP12 SGSH ETV3 INSIG2 NIT1 IRF1 VPS18 GPR39 VSIR DNAJA3 BIK ABHD15 IRF2BP2 PSMD12 SNRK HECA PPP1R8 ARNT LIN54 RNF34 POU6F1 RNF223 TICAM1 COMT TMCC1 SLC30A7 ZNF821 NR1H2 LATS2 RANBP3 SLC38A2 HPS5 SMIM13 CSTF3 CARMIL2 MFSD12 RITA1 OGFR RNF26 CAV1 ASB7 UBTD1 AKR1B10 ULBP3 MKRN1 UTP25 GXYLT1 ARL4D PLK3 DNAJB4 ANKRD33B PIM2 CCR10 CCDC32 TMEM68 UBASH3B RBM15B C6orf136 HPS6 TFIP11 KLF9 AGFG2 TRIB1 PSMG1 MKNK2 SLC35G2 RCE1 SOAT1 AGPAT4 FXR2 C3orf52 KCNK1 OSBPL2 SIAH2 DNAJC24 SOCS3 H3C6 CAPN12 RBM15 TMEM151A FRS2 UBXN1 SRC CEBPD TBC1D30 TANGO6 PLAU TLX3 ABCF3 SH2B3 RABIF LRRC41 CDR2L PLAGL2 GDPD1 TMEM127 KCNK6 PCOLCE2 BDH1 MICB MRTFA GTF2B SPIRE1 PSEN2 PRRX2 SELENOS GPX8 RPP40 GIT2 FHIP1A SH3RF1 SS18L2 AKNA MCMBP IQCJ-SCHIP1 FAM131A ZFAND3 KIAA1217 TUBGCP5 ADNP CCSER2 FKBP15 ENTPD7 MYL9 PPME1 XKR8 RHOB JOSD1 RBM7 SIN3A CFLAR SWSAP1 SCYL1 ADM2 MAST2 PPP4R3B MARK3 HNF4A DUS2 TP53INP2 SERTAD2 POLR2B FARS2 ABL1 RDH10 LPAR5 PURA CLPX C17orf67 GLRX2 KRCC1 DNAH14 GOLPH3L FZD1 MCC INTS12 BACH1 FRMD5 MTFR1 MAP3K20 FLYWCH1 BCL10 ZNF576 RGCC ABHD8 ATG4A GRPEL1 QRSL1 NFKBIL1 CHRNA7 GOSR2 CHMP7 TTPAL PAX2 TAX1BP1 CEBPZ ASAH2B RBM23 SETD1A SP100 ZCCHC3 ESS2 UBE2J2 DOHH PTPRE NRIP1 CSK GTF2H2C P4HA1 SPSB1 KEAP1 DYNC1LI1 DYRK3 TXNL1 GRIN2D TMEM87A LTV1 CNPY2 FEM1A PPP4R3A LDLR INTS10 PPP1R10 TAF5 DUSP7 PMP22 ARHGEF10L TRIP4 SIN3B ARHGEF2 TBC1D2 TCF20 ARHGEF35 RNF8 NUDT16 EMP1 CYTH1 TIPIN GPR157 ELOA FAM184A BCL9L PMF1 IER5 SNX13 SDF2 NEK3 EHD1 SLC2A6 CASP8 GSK3B UBALD1 RGPD6 POLR3D ALKBH2 HERPUD1 ELF1 RHOU HMGXB3 SVIL PPP2R5B RRAS2 MYLIP POLR3A FBXO30 ARL5B TMEM248 ANKHD1-EIF4EBP3 EMILIN2 FBXO46 DEDD2 ACTR8 NIPAL1 USP47 TGFBR3 UBIAD1 RAB11FIP1 SERTAD3 PNO1 MBOAT1 CASP4 WNT6 AFG1L SIRT1 CITED2 MFSD2A SLC37A3 BTBD10 USP2 FBXW7 PPP2R2A QRICH1 MAPK8IP2 RCOR2 GPN2 GPRC5C TGS1 UBE3A PDGFA PRRT4 CNOT2 ADPRS IRS2 TNK2 PELI1 MGLL TIMM9 RIGI CDX2 IVNS1ABP ZYG11B TNK1 FBXL5 DPEP1 BRD4 TRIM27 SLC2A3 GAD1 GFM2 CTSC TACC2 RIOX1 RIOK1 ATP6V0E1 FAM117A THAP4 THAP11 TIPARP VPS37B PHF23 TMBIM1 GNA13 HDHD3 TMEM216 GATA6 LCAT CLMP RBM19 GCLM RSL1D1 PEX14 POMGNT2 TEX10 SH3BP2 ICAM1 ZNF296 MRPL17 SOX18 MPLKIP FERMT2 FHIP2A TBC1D23 PRKCD MTRFR ISCA2 KLHDC10 LTBR RNF4 KDM6A COX10 AHR CSRNP2 CELF1 PTK2 AKIRIN2 RAB5A ZMIZ1 POFUT4 QPCTL SF3A1 LRRFIP2 TTC9C TYW2 PREX1 CBX4 PLAUR NRBF2 UAP1 NFKB2 RHPN2 TRAPPC8 ATG101 RANBP9 LMBR1L LPP MAP2K4 LENG9 ZCCHC14 ATP6V1H LPAR1 NAF1 PCGF2 ARHGEF7 C8orf76 ZNF467 LMX1B NSDHL NKD2 ESF1 RIOK2 DUSP16 POP7 YWHAG TMEM86A VPS37A EIF4A3 PPP1R1C CSNK1G1 YAE1 CBX8 PLEKHN1 GOSR1 AFF4 DIPK1A SH2D3A NOVA2 MORC2 WNT9A EGFR SASH1 TPGS1 KRT7 EBI3 PTPN21 JMJD6 TBC1D17 LRRC42 SLC26A11 LRIG3 NCOA6 APBB1 SLMAP HCCS KCTD14 PSD3 GRAMD1A ANGPTL4 SGMS1 CDK12 MED19 SAMD8 KCTD5 NDEL1 GRB10 DCAF12 FAM47E-STBD1 RMC1 ATF7IP BRMS1L EIF4ENIF1 CEP76 MBIP ZDHHC9 FNDC3B COIL TRAF4 ARID3B MYADM SLC10A4 LRRC59 MAP7D1 RNF216 ARID5A NINJ1 RNF139 TICAM2 CHRNA5 FEM1C CDK18 FUT4 PPP4R1 APOLD1 POP1 NUDT4B TIFA PLEK2 ERRFI1 ASPHD1 NUFIP1 SACK1D SLC45A4 RCL1 TOB1 SERP1 SRGAP2 PIGBOS1 TGFB1I1 VASN EFNB2 EXOC8 HS3ST1 PLK2 FAM149A TMEM41A FRAT2 METTL13 TSPAN14 DNAJC22 NOTCH2NLC STK17A HBP1 GPBP1 FBXO36 NR2F6 SPATA2 PWP2 BAZ2A MRPL36 ATF7IP2 MPZL1 PRMT2IP PAPOLG TTLL4 RARA TSC22D2 DEGS1 PPP2R1B CPEB4 OSGIN2 RNASE1 HOXB9 SLC2A1 SECISBP2L PRKCE ANKRD39 GLMN PSEN1 IRX5 PITX3 CSNK1D TPST2 DNAJA4 CCDC59 F8A1 PAK4 TFDP2 ZC3HC1 TSKU NUBP1 PTEN NOPCHAP1 RTN4IP1 RIPK2 MFAP3L PER1 ELOF1 TIGD5 DEPDC7 LMCD1 SYNE4 TINF2 TNFRSF10B CYTH2 RAB3IL1 PLEKHG1 OSBP MED13 CORO7-PAM16 STARD8 TENT5B ZNF786 TEAD4 PRSS8 GRAMD2B ZNF526 SERPINE1 NAV1 ABRAXAS2 SPRED2 RAP1B TOR1A PANX1 C1orf116 CHORDC1 GLA SLC25A33 CAMSAP3 TTK ARHGDIB MGAT1 FANCL WDR26 MAFA TMEM101 LMBR1 H2AC6 MYEOV DAPK3 LARP4B IFI35 SOCS2 RASAL2 CHSY1 ZNF639 RNF149 PIP4K2A TNFAIP1 WTAP DIS3 S1PR2 B4GALT3 MIER1 PTGR3 RAB9A PGAP4 IL4R H4C14 SYN2 CHST11 PPP4R2 KLF4 MYO1E SIL1 FOSL1 OXNAD1 GFOD2 CSNK1G3 ZMYND19 AUNIP SEC24D ADGRF1 WEE1 MAGEA2 NFE2L3 DAGLB TUBB6 RPS6KA5 HMOX2 BAMBI NIP7 TOB2 C8orf58 ZNF777 POLR3B FOXN2 QTRT2 BAIAP2 VTI1A GTF3C4 ASCC1 TLCD5 TNRC18 CD2AP TOMM70 RUSC2 ARTN TNS1 PSTK HERC4 PPT2 ABHD3 PLAA POGK DKK1 SELENOK CCDC12 RYBP CALHM2 PTPN9 VCL PRRG1 SLC16A14 VDR NFIL3 HSPH1 UTP6 TTC9 HOMER1 WIPI1 GJB3 OSMR KLHL36 NACC2 TSPAN5 MPZL2 COQ10B SRRD TM2D2 MOB2 IRAK2 KIAA0513 MRPL14 MAP3K8 STXBP3 ATXN2 ARID3A MRPL50 RNF126 POLR3C ZRANB1 RGPD5 PLEKHM1 BCL2L11 TJP1 ULBP2 EXOSC3 TUBB2A B3GNT4 EPHB3 BMP4 REPS1 EFNB1 CEP43 SOWAHC REXO2 STXBP5 P2RY2 FAM169A GEMIN6 HOMEZ KCTD1 YIPF4 UBR1 FAM174A ZDHHC13 RAMACL AKAP8L MPHOSPH10 PPARD SCAMP2 DNAJB9 WDR53 CCDC102A TMEM171 NPC1 PML RAPH1 UTP11 ZFP64 TACC1 PROSER2 RNF13 AMOTL2 INSIG1 SERPINB5 STAT4 ATF5 DACT3 SLC43A2 NGLY1 TBC1D4 ATP8B1 SLC25A19 EHD2 FUT8 TADA2B YPEL5 MIMS1 NUP54 GAR1 RBM38 HMGCR CRY1 SYBU FZR1 CTDSP2 TAF4B RBM48 SHOC2 CBX5 RNF19A MRPS30 PLEKHO1 PLIN3 SERTAD1 INTS15 KCNK13 EPB41L5 CRB3 CTU1 KIF5A TBC1D20 ELAC1 AURKA RTN4R B3GNT2 SGTB SLC31A2 PEX13 TRIP10 ADRB1 FGFBP1 PRAG1 IREB2 RP2 PPIF PI4KB ELP4 PRPF4 MGAT2 NMI HMOX1 HIF1A USP45 WNT10B CCNG1 BDNF POLR2A KDSR C19orf47 CTH YRDC DLGAP4 EPN2 TRIP6 SCARA3 RNF146 MRPL55 ZFP36 CHD8 CDK9 CCDC117 TNFRSF21 RNF170 MUS81 TTYH1 SNAI1 LRRC8C GNE CCDC107 CDIP1 GLIS3 CTNS ASF1A USP15 TNIP1 H3-5 NOTCH2NLB TMEM51 CA12 TMEM11 BLCAP ATAD1 CASP10 SUFU PLIN2 FAM222B PAX9 ZNF579 FHL2 SNW1 ARC CCL26 SUGT1 ZCCHC7 H4C15 CPTP MRPS35 C1orf52 NIPAL3 TUFT1 NUP98 ZNF609 ABL2 PDCD10 AP5B1 PLEKHF2 PWP1 ARL8A ZBTB10 TIMM23 GTF3C5 TMED7-TICAM2 CNNM2 BAZ1A TEX264 CRK PELO NPIPB2 LRP6 CASP9 MNT TBPL1 MTF1 PALS1 CLN8 ITPKC TAF11 RGS14 IST1 CDC34 ABAT ZNF507 NFATC1 TRIM5 SH3GLB1 NEDD4L FOXO1 NR4A1 PSMG4 GTF2E1 ATP6V1B2 JMJD1C FAXC ECD FZD2 ALG2 LRRC3 SLC61A1 PHLPP2 SENP5 DDX59 PPM1K ADGRE5 XRCC4 SLC16A9 UBALD2 FADD RAF1 NELFA PPM1D RRP15 UPP1 ZSWIM6 KPNA2 MPV17L2 ABTB2 AVPI1 CD58 DUSP4 OTUB2 OXSR1 LENG1 BBC3 CDR2 SLC35E4 SLC66A1 TSHZ1 WDR25 LIG4 IFNGR1 MRM1 PITPNC1 MAX RHOF TP53BP2 SELENOI FAM216A NOTCH2NLA PPTC7 FGD6 FZD3 PCGF1 GPRC5A NECAP2 DLG4 TRAPPC3 PSMD11 PGF SOCS1 TAOK1 ETV5 NOP16 ARHGEF28 ELK1 GAREM1 AIMP2 CTPS1 GPHRB ZNF92 DNAJC3 VAPA ZNF771 SYDE1 DNAJC1 DENND5A FBXO11 BCAR3 CDA SUN3 BCL6 SLC9A1 SRP68 ZNRD2 DIP2B DNMT3B TENT2 MAD2L1BP SEMA4C PPP2R3A GATA2 PGM2L1 H2BC5 NUMBL TMEM121 TRIM44 TRIM8 KATNB1 RASSF2 NECTIN3 BAHD1 TNFSF9 ANKRD37 SMNDC1 NET1 HMGCS1 RGMA NBN P2RY1 WDR75 ARHGAP1 RNF38 FBXO22 GOLGA7B CHIC2 LRCH1 RNFT1 MOSPD2 AHCTF1 DNAJB1 EMC2 EPOP RIC1 CMIP MED21 SMAD3 RRP36 MRPL32 MON1A SHB RFT1 LZTS2 LHX2 USP7 ABHD17B FAM219A FGF18 DGKE ITGA2 DLK2 ZNF653 ZNF346 SKIL KRTAP2-3 ZSCAN26 RFWD3 B3GALT4 ALAS1 MIER2 WDR43 RNF113A BAG3 PISD SRF MORC3 IFFO2 ZNF280B GFOD1 PPP2CB ECM1 TMEM37 CCNP TRIM62 CDKN1A RNF114 CSTF2 BAK1 DBR1 EVA1C ADORA2B MTF2 EPS8 SAV1 TRMT1L DNAJA2 ARFGAP2 SESN2 LETM1 SLC29A3 PNP TTC22 ANKRD13C MOB3A UMPS TBC1D9 P4HA2 FJX1 PBDC1 TMEM177 DNTTIP2 NAV3 TXNDC11 TANC1 PER2 KDM6B NUDCD1 DUSP14 SPINDOC PROCR FBXO32 NKX6-1 JAGN1 IL18 CDKN2B MTFMT IRS1 ARL14EPL KLHL26 SEC22C AMBRA1 DIMT1 LRCH3 ARHGAP32 BAIAP2L1 SLC67A2 MED8 UBC POLR3H RRP8 PSMG2 RGS20 C18orf21 TRIML2 DUSP2 A4GALT MARK2 CACHD1 PUM1 ADNP2 GOLGA5 KRT80 FNIP1 GNAI1 PHC2 MR1 TEX54 MAP2K1 DSE THEMIS2 PEX11A BTAF1 USP53 LGMN TAF4 SLC35A2 SACM1L YTHDF1 TAF13 MRM3 NUDT4 RNF103 ABHD4 GJC1 GOLPH3 LETM2 CD40 GLUL SMIM15 BSDC1 RBM26 PRKCI FASTKD3 CDC37L1 KDM3A TLCD1 RNF44 SNX9 ARHGAP29 APBB2 HIPK3 ELOVL5 CNOT3 DDIT3 USP38 DNAJB5 ITGA5 SBNO2 GPATCH3 SLC29A1 TBC1D22B CHAC1 DPF2 SUPT7L CXXC5 NOLC1 CDK8 SYS1 MTPAP MAGEA2B CDC73 WNT7B CEP85 CNNM4 NECTIN2 KLC1 HTR1D CDK7 EPS8L1 APBA3 MIA2 STK40 NDUFV3 ZNF79 MACO1 EFNA4 TIGD2 SNX16 DHX30 SLC13A3 RLF LAMB3 KATNBL1 ZYX CCN1 LIPH GLIS2 CD55 DVL2 GTF2E2 TBX18 CKS2 ARID1A BATF3 SUPT20H H3-3B CRNKL1 TNFRSF10A IFT46 HROB ZNF706 RAPGEF2 DCP1A NCK1 UBTD2 CPA4 EGLN3 LMO4 NKIRAS1 RBM42 COX6B2 LRFN3 ZNF217 SFN OSR2 RESF1 MANEAL POLR1E EXT1 CRY2 BFSP1 LIPT1 NOB1 NEU1 RPP38 DDX28 QTGAL HSPA2 LSM10 NDUFAF4 SIK1 SMAGP PHF13 SLC6A17 SH2D2A AGFG1 RHEBL1 FAM43A PLEKHF1 CTDP1 MAP3K3 CAB39 STX11 TRIB3 YJU2 CEBPA KHDC4 EXOSC4 NABP1 PACC1 SLC30A6 DGAT2 FGF2 SMAD7 TRIM21 TRABD2A BCL3 SLC10A3 CHST12 CCDC71 RNF122 ATOSB UGCG DTX2 ESCO1 ZNF274 DNAJC12 DYRK2 SEMA4B CCNE2 ETS1 ABHD6 KRAS TRAF3IP2 FBXL12 TFG UBR2 PLAGL1 ZNF174 PLPP5 EPOR WDR20 SMIM12 PTPRH RALGAPB EEF1AKMT4 ALDH1B1 DYRK1A DAXX CCN2 SERPINH1 GEMIN2 PRCC VPS25 SLX9 NFKBIE BMP7 KHDC1 SEC14L1 FBXO34 ITCH GIPR SMTN RAB35 MED17 EDRF1 RIN1 HSPA13 FRK TCAIM TENT5A PTPN4 HSPA1B PIK3CB KDM5B SPHK1 PLCL2 ZMYM5 CDKN1B MAP3K7 TBK1 CREBBP STEAP3 OSBPL9 RWDD2B NGFR ABT1 ATP5MF-PTCD1 DENND3 EMC7 SNAP47 AK6 DNAJC30 RAB22A TMEM39A PRXL2C DHX32 ANKRD50 RGPD8 DOLK NXT1 ARHGAP42 GALNT5 PFKFB3 LANCL2 SPRY2 CMTM3 MED6 CCNG2 ARHGAP10 CCDC134 SAP130 CDC123 HYCC1 RWDD2A ARMCX5-GPRASP2 WAPL MDFI CUL1 ORC2 KIRREL2 UQCC4 HAUS8 LYPLA2 PIP4P1 GPR180 RELB MBLAC1 TMEM243 CLDN23 GEMIN5 BTG1 LRRC8A RTN4 MRPL39 PTGS1 KANSL2 FGD4 F3 GRWD1 HOXC13 CRKL HIP1R PIP5K1A RHEB TASOR2 CEP85L TBC1D12 STPG1 CDC5L MAP2K3 SNIP1 KLF5 PHLDB3 NOCT BAG2 ELL OXSM PRUNE1 FRMD8 IFRD1 KMT5B STAM VRK2 RAB3GAP2 CEBPB USP25 KCNG1 PHLPP1 CLDN4 MED15 DUSP8 NFKBIA AFAP1 LDB1 FNDC3A EPS15L1 MBNL2 EOLA1 ARL17A AHDC1 TMEM106A SCAF4 SMARCAL1 ERCC1 SEPHS2 ADPGK WDR33 FXR1 BYSL SYNE1 TERF2 HAPSTR1 JUN PAK6 TYW3 SEC22A LCA5 CASKIN2 DUSP11 NSMCE3 PRKD2 SERINC1 MAP1S CDK17 RSPRY1 LIMA1 XBP1 OCEL1 KPNA4 MSMO1 KNSTRN NT5C1B-RDH14 TSC22D4 ZBTB5 JRKL BRD2 SPATS2 AHSA1 UBE2L5 PTER KALRN BMPR1A FZD7 GDF15 GORASP2 MAP3K9 MTERF3 GEM TMEM131L GTF2H2 PDGFB METRNL ARG2 BHLHE40 GPHRA CDYL PLCH2 LAD1 DUSP5 WFS1 UBE2R2 EPHA2 EPC2 PITX1 PIAS4 EXO1 TFPT ARHGAP8 DUSP1 SYTL3 STRIP1 FBXO8 EOLA2 EIF1AD PALM2AKAP2 NHERF1 TBC1D9B SCO1 BCAS2 TRIM47 MTNAP1 CSF1 EAPP LMAN2L TUBD1 RNF25 AZIN2 ERLIN1 ZFAND5 C2CD2L MISP GRAMD1B VCF1 DTWD1 SDE2 SLC19A2 CABLES1 CENPA HYAL1 GJB5 TMEM115 RBM27 PMAIP1 STOM RASSF5 KLF3 SOS1 TAB2 TLCD3A NOAZFP PTRH2 PNRC1 RNF19B SLC30A1 YARS2 BCAR1 RGS10 ING1 ZFYVE9 ARID1B ORAI1 PTP4A3 ZC3H15 PIAS1 UBE2O SEC24B MAP1LC3B2 NAA35 CHST7 SCML2 BTG2 GPAT3 GEMIN4 CDV3 UBE2A ELOVL3 SNX4 POLR1C FKRP SYNJ2 DGKA RAB11FIP5 MICA HBEGF CDC42SE1 GAN POLR1H DENND2C MTFR2 PAFAH1B1 FBXL3 MEF2D HYAL2 GEMIN7 PSTPIP2 NR2F2 CSNK1E TMEM60 UNC50 SP3 HSPA5 PSMC1 HK2 FAM135A KLF2 SEMA6A IP6K2 SLC2A4 WHAMM PDCD2L TOR1AIP1 RHOG SLC25A22 CNEP1R1 DDX56 SLC4A1AP KDM2A RAB5IF PAG1 PAK1IP1 SBDS ERCC6 KIF1B CREB1 TBXA2R TMC8 HSF2 RRP1 B3GNT3 PLA2G7 TRIM24 F8A3 UBE2B STK10 ZCCHC9 SOCS6 GTPBP8 FAM241B

Column: supp_078436.120_Supplemental_Table_S3.xlsx-Fig_2F-Unnamed_6; supp_078436.120_Supplemental_Table_S3.xlsx-Fig_S2G-Unnamed_0
Caption: Supplemental Material
Genes (353): GOSR2 SERPINE1 LMX1B ZC3H15 IREB2 UBE2A FOXN2 LETM2 FEM1C CCNE2 ENTPD7 MAP3K2 CEP43 SELENOI RAB5IF SEC24B SLC2A1 ATP6V1H HMGCR PPP2CB NR4A1 ATOSB SLC9A1 TYW3 TASOR2 STXBP5 KDM2A PIAS1 NPC1 BTG1 EPN2 CDC34 SCAMP2 RELB ABHD17B RAB22A WNT7B NFKBIE YRDC NEDD4L ZFAND5 TAOK1 ERCC1 MORC3 WAC KDM6B CRIM1 GCLM CNN3 LAMB3 PANX1 F3 PBDC1 TRIML2 RHEB OSBPL2 ITGA5 SLC67A2 CDYL RALGAPB CDC42SE1 DUSP16 COQ10B NCOA6 MBIP KCNK1 RHOF SERTAD1 DUSP4 MON1A PDCD10 LIPH NOTCH2NLA PDGFA TNFAIP1 LIMA1 NOP16 TEX10 TNFRSF12A ARL8A CYTH1 CDK8 TOR1A ITCH EMC2 CLN8 TAF4 RBM38 BAK1 RGS14 ANKRD50 PPT2 CD55 MIER1 TBC1D12 UBR1 JMJD1C TBX18 FGD4 CNEP1R1 SNX9 MTF2 SEC24D TNFRSF10B EPB41L5 SLC43A2 DUSP5 ELOA BTG2 TSPAN14 SLC37A3 PSD3 RNF38 PCGF2 SLC26A11 ZYX NR1H2 CD2AP MARK2 CCDC12 SACM1L CKS2 MYADM SPSB1 VCL EHD1 DENND3 PIAS4 RCL1 DNAJB4 CCNG2 MAP2K3 EMC7 GDPD1 PPTC7 MICB RAP1B DNAJC24 PRAG1 PNRC1 KLF5 POLR2B LIG4 IFFO2 UBTD2 KLF2 ARID3A LIN54 MISP GJB3 EIF4A3 RBM27 RBM19 B3GNT2 SNAI1 HMGCS1 UBE2B DNAJB9 A4GALT WDR20 SLC30A7 GTF3C4 ETS1 SBNO2 DUSP2 SCYL1 OSBPL9 NGFR PPP4R2 CHST11 BHLHE40 GTF2B PSEN2 SKIL VTI1A NFE2L3 TNFRSF10A AFF4 C2CD2L RASAL2 EPHA2 LRCH1 NUDT4 TJP1 RNFT1 PPM1B ITGA2 UAP1 COMT YPEL5 PPP2R1B GPAT3 CMIP NBN SYNJ2 H3-5 RHPN2 SIN3A INSIG2 SDE2 DKK1 MTNAP1 FOSL1 FBXO30 NUP98 PGM2L1 TAF13 LDB1 MED13 DUSP8 TSC22D2 IFRD1 H3-3B MYEOV HMOX1 PSMG2 UPP1 CDC123 SMAD7 EIF4ENIF1 EXOC8 CDKN1A NFKB2 EPS8L1 CDK7 PPP2R5B LRCH3 ARHGEF10L HK2 LDLR FXR2 KIAA1217 ARHGAP12 BCL10 RIOK1 SBDS MED17 DTX2 TBPL1 DIP2B TAF4B FHIP2A FNIP1 MYL9 USP47 USP53 KPNA4 VCF1 ANKRD33B SGTB NABP1 ARL5B PRKCD SH3BP2 ASAP1 RIC1 SESN2 VSIR PRSS8 MAP3K7 TMED7-TICAM2 TIPARP GSK3B LMBR1L PLK3 SNX4 TTK CDK12 ETV5 TOB2 SELENOS NDEL1 DLGAP4 HYCC1 TRIO NEU1 UNC50 PEX14 NOTCH2NLC MAP2K1 PIP4P1 C6orf136 C1orf52 TRABD2A SASH1 DNAJA2 TXNL1 ISCA2 TANC1 CYTH2 CCN2 SP100 SDF2 METRNL GFOD1 HBEGF SPRY2 BATF3 SECISBP2L TOMM70 PLAGL2 C18orf21 ITPKC KPNA2 ABL2 MKNK2 PLAUR TNFSF9 CASKIN2 ELK1 BAZ1A ZFAND3 TUBB2A CCN1 FERMT2 ATP6V0E1 EPC2 CD58 NECAP2 CTSC TUBB6 KDM5B UBASH3B CSNK1G3 TMEM92 TRIM8 NOTCH2NLB TACC1 ATP6V1B2 RESF1 LRP6 VPS37A SPINDOC SH2B3 FRMD8 KRAS SNIP1 ARHGEF7 ZNF706 OSBP MAP1LC3B2 PDGFB GNAI1 MRPL39 HERC4 FAM169A WDR26 HIPK3 TMEM248 RNF216 POLR2A GRB10 HSPA13

Column: supp_078436.120_Supplemental_Table_S3.xlsx-Fig_S2D-Unnamed_1
Caption: Supplemental Material
Genes (119): DUSP8 KLF5 AHNAK2 TGM2 ITGB4 B4GALNT3 C6orf136 VCAN UBE2A PRKCD MAPKAP1 NCKAP1 BRI3 FOSL1 TGIF2 UPP1 EFCAB14 RAB14 HIPK3 HMOX1 FOXD1 HOXB8 RAB22A ZBTB4 GTPBP2 EGR1 ZDHHC2 SCAMP2 SPINDOC CEP104 MAP1LC3B H3-3B ARL5B SPRY4 MYEOV DUSP4 S100A11 NCSTN SMURF2 FHIP2A AGO2 TINAGL1 TNS2 SERTAD1 PTMA PLAUR ITGA5 STC2 SH3BP2 TNFAIP1 SPAG9 ITGA6 DUSP5 CLN8 PCGF2 TNS4 VSIR NDRG1 WWC1 NOP16 TNFRSF12A ZFP36L1 CLIC4 MACF1 LATS2 RHEB RIC1 CAMSAP2 CALM2 ZNF706 ARHGAP12 TMEM9B ITGA2 TAOK1 ATL2 TRIM8 ZFYVE21 TOR1A PITPNC1 ATRN SERPINE1 SLC2A1 PLK3 SNX9 ZNF367 ATP13A3 RABGGTB PPTC7 EXTL3 TJP1 PSMG4 PUM2 GFUS TNFSF9 CNN3 LIF TRAPPC4 UBE2B MEX3C ANKRD52 SUMF2 LGALS1 EPHA2 GCLC RBP1 GPAT3 CDKN1A LDLR PSMG2 ISCA2 SMIM29 UBASH3B TNFRSF10D LEO1 PDLIM7 ZNF655 CSNK1G3 EMP1 USP12

Column: supp_078436.120_Supplemental_Table_S3.xlsx-Fig_S2D-Unnamed_2
Caption: Supplemental Material
Genes (93): FHIP2A CCND3 CHUK SDC4 CTDSP2 TMEM98 LIG4 UBASH3B ARNT VSIR ATRN PILRA FZD6 SNAI1 SELENOI WDR45B SERTAD1 DKK1 PTS TMTC3 METRNL NDFIP2 ATP13A3 CSNK1G3 EGR1 CLCN2 SLC30A5 DUSP6 PARP12 LIF ARL5B NCEH1 GFPT2 CLN8 ETFDH UBXN1 CBFB KCTD20 GPCPD1 POLR2K ID2 YRDC PPP2R1B NEU1 SLC2A1 UBE2B CARNMT1 MRPL32 C6orf136 JUNB ADGRG6 PHETA1 CCN1 SKA1 NCKAP1 MSX1 SLC37A3 CYP24A1 NGFR TOR1A IL27RA VCL AGPS MICB MAPK6 PIP5K1A ZNF503 TAP2 ITGA5 SYNRG AGO2 TSNAX SLC4A7 CCNE2 CYTH1 PHTF2 ELP1 KLF2 SLC36A1 TDG KLF10 ELOA CDK7 MFAP2 MTF2 TAF13 ATAD3B TIMP1 B4GALNT1 MOSPD1 RNFT1 TGFBR1 ENTREP3

Column: supp_078436.120_Supplemental_Table_S3.xlsx-Fig_S2D-Unnamed_3
Caption: Supplemental Material
Genes (98): LGALS1 RAB14 SERPINE1 ITGA6 NDRG1 TNS4 BRI3 ITGB4 ARHGAP12 S100A11 MACF1 NCKAP1 TOR1A UBASH3B CALM2 TAOK1 AGO2 EPHA2 CNN3 VCAN DUSP4 GTPBP2 SPRY4 PSMG2 ZNF706 GCLC SPINDOC WWC1 UPP1 KLF5 MEX3C NOP16 ITGA2 C6orf136 PLAUR HMOX1 TNFSF9 UBE2B GPAT3 LDLR VSIR EXTL3 CAMSAP2 SMIM29 ZNF655 PPTC7 ARL5B H3-3B CSNK1G3 TRAPPC4 TJP1 TINAGL1 CLIC4 RBP1 GFUS ISCA2 ATP13A3 FHIP2A NCSTN DUSP8 SNX9 ATRN EFCAB14 MAPKAP1 TNFRSF10D PLK3 TNFAIP1 RHEB SERTAD1 DUSP5 RABGGTB CLN8 MYEOV LIF PDLIM7 PRKCD MAP1LC3B SH3BP2 HIPK3 ITGA5 RIC1 RAB22A CEP104 TRIM8 PCGF2 B4GALNT3 SLC2A1 ZBTB4 SPAG9 CDKN1A ZFYVE21 EGR1 UBE2A ANKRD52 SCAMP2 FOSL1 TNFRSF12A LEO1

Column: supp_078436.120_Supplemental_Table_S3.xlsx-Fig_S2D-Unnamed_4
Caption: Supplemental Material
Genes (77): GFPT2 LIG4 SLC36A1 CLN8 SNAI1 KLF2 PHETA1 PARP12 SLC2A1 EGR1 ELOA NDFIP2 PPP2R1B TGFBR1 NEU1 ETFDH MTF2 SDC4 ID2 DUSP6 CSNK1G3 NCKAP1 CYP24A1 CHUK TMTC3 METRNL FHIP2A ITGA5 AGPS SELENOI FZD6 ATRN NGFR TSNAX CCN1 TMEM98 UBASH3B GPCPD1 NCEH1 TAF13 MAPK6 DKK1 VSIR SYNRG KLF10 CCNE2 CLCN2 PTS ATAD3B TOR1A LIF AGO2 SLC4A7 TIMP1 MSX1 ARL5B CYTH1 MOSPD1 TDG RNFT1 POLR2K ATP13A3 ZNF503 CDK7 VCL JUNB YRDC C6orf136 UBE2B SLC37A3 ADGRG6 B4GALNT1 CARNMT1 MFAP2 SERTAD1 MICB CBFB

Column: supp_078436.120_Supplemental_Table_S3.xlsx-Fig_S2D-Unnamed_5
Caption: Supplemental Material
Genes (18): FHIP2A CLN8 SERTAD1 LIF C6orf136 ITGA5 ATP13A3 UBASH3B NCKAP1 ATRN TOR1A AGO2 EGR1 VSIR CSNK1G3 SLC2A1 UBE2B ARL5B

Column: supp_078436.120_Supplemental_Table_S3.xlsx-Fig_S2E-Unnamed_4
Caption: Supplemental Material
Genes (383): CD55 SBDS KPNA5 CNOT8 RHPN2 ARHGAP12 SLC20A2 C1orf52 GTF3C4 SLC30A7 UBE2Z MBIP HIPK2 TMTC3 CKS2 TUBGCP3 SASH1 MED28 SLC2A1 DCUN1D4 CRIM1 RAD1 YOD1 LMBRD1 JAZF1 IFRD1 EPC2 EIF3J LIFR RCL1 RHOF CD47 UBL3 ID2 EXOC8 MEGF9 SEC24A MYADM EIF4ENIF1 ARID2 ZNF706 RNF216 PLAT GNPTAB RAP1B SPIRE2 USP32 CXADR EDEM3 ATP13A3 PPP1R9B TMEM167B CDC123 MTM1 PSD3 BMAL1 SPC25 MORC3 MRPL22 BMI1 NCKAP1 PRKD3 TOB2 ZC3H15 KLF5 TEP1 TRAPPC4 GNAQ F3 ITGA6 AGPS ETFDH RBM27 LBR KIF21A FZD6 CEP135 MKLN1 CCNE2 TBX18 WWC1 OSBPL9 TSNAX TNFRSF10B VCL ZFAND3 MND1 ELK1 PPM1A EIF4E TBC1D12 PEA15 C18orf21 TANC1 UBE2G1 TRIO TBC1D14 PPIH ARHGEF7 LYN GNAI1 DCUN1D1 ATP11B DUSP6 TNKS2 UBA2 SETX SASS6 AGPAT5 MKNK2 DLGAP4 MAP2K1 BRI3 ATP6V1B2 RAB5B HERC4 SLC37A3 TNFRSF10D LSM1 GSK3A H3-3B POLR2J CDK7 MSX1 DUSP8 HBEGF WBP11 CA2 SNX4 FXR2 PPP2R1B SIN3A CLASP2 UNC50 AMMECR1L GTPBP2 RNF145 TMEM128 TIMP2 BAG4 MIER1 CHUK CSNK1G3 TMEM41B DLAT SEC24B FBXW11 ZBTB38 CMIP DNAJA2 CD58 DAB2 FBXO30 NUDT4 ORMDL3 LRP5 PTPRJ APOOL AFF4 TTK ERCC3 TRAPPC10 GMFB EIF4A3 ACAP2 CCDC12 WDR45 DEPDC1B EPB41L4B FRMD6 TBPL1 NETO2 ZNF503 LRCH3 ITGA2 ENTPD7 COQ10B ILKAP RHEB SNX25 JMJD1C INSIG2 MAPRE1 RAB14 SNX9 PIAS1 IREB2 KIAA1217 RBMS1 GCLC BRAF FOXN2 FAM177A1 GSK3B HK2 TSC22D2 PDLIM3 RAB22A QKI IFFO2 EGR1 SMAD7 MED4 KCNK1 GTF2B PPTC7 MRPL39 B3GNT2 POLR2B SLC7A11 ANK2 LMX1B PTS GRB10 KPNA4 NPEPPS WDR20 RUMY2 DOCK9 CDKN1A PLEKHA5 EEA1 ARL5B TMEM185B ABL2 E2F6 TLK1 SNX30 VCAN IMPA1 SLC4A7 PARP2 CYTH1 BNIP2 IGF2R TM9SF2 MTMR6 ISCU TXNL1 ATRN FUNDC1 C6orf136 UNC119 IFNAR1 FEM1C LEMD3 NDEL1 PTPRA PDCD10 DUSP16 NUFIP2 NIPA1 ACBD5 BRD10 DIP2B HSPA13 ANKRD50 MED17 SLC25A12 TOPBP1 BTBD1 NR4A1 NHLRC2 VCF1 NUP98 DKK1 BTG1 STRN3 PARD6B RABL3 UBE2A CCDC126 PAIP1 NCOA3 WDR26 HYCC1 PEX14 MAP1LC3B CALM2 USP53 SBNO1 PHACTR2 IFNGR2 RHOT1 IPMK DCTN6 RIOK1 PRRC1 UBASH3B PPP3R1 RAB11A STK24 MAPK6 LIN54 PRKCD FGFR1OP2 MARK4 APC PDE6D GCLM RAB18 FERMT2 DNAJC24 HMOX1 TAF1B BRD7 MAPKAP1 EXOC6 ARF1 FAM107B MAFG COG5 SEC24D MAP4K3 PNRC1 GOLIM4 ANLN ARFGEF1 UBTD2 WAC DCK KPNA2 CCDC82 POLR2K GRHL1 VPS54 ASAP1 ZHX1 SNX12 SLBP TAF4 TAF4B MTF2 FGFR2 CLIC4 ATP6V1H ARL8A ARL8B KLF10 NCOA6 MED13 SLC3A2 SCAMP2 CCNG2 ZRANB2 PPP4R2 CD2AP ARL6IP1 PRR12 SACM1L SLC7A6 RASAL2 MTMR12 RMND5A ITCH NDFIP1 FGD4 HHEX SCML1 ARFIP1 SPRY2 OXR1 FNIP1 HMGCR LIG4 CDC42SE2 RAD21 PSMG2 CBFB PPM1B PANK3 BCL10 RPS6KA3 SEC23A BAP1 CREB3L2 SACS MAPKAPK2 SBF2 NPC1 UBE2B USP33 RABGGTB
